Paper: PMC12045622
Source: Rummagene, which extracts columns of genes from supplementary tables. Genes are given as human symbols even where the study used another organism, and not in the table's order.

Column: elife-100788.nxml-Table_1-Gene
Genes (33): FOXA2 GRIN1 TACR2 WNT7A EMC8 B4GALNT1 RBFOX3 MRPS6 ATG101 ELOVL2 GPR3 VEGFA MFSD2A CCDC22 SPHK2 GRB2 HRH2 SIRT7 FOXO4 RGS14 MLST8 RGS4 IRX5 AGT CASQ1 ATG4D LAMTOR3 SDC1 SLC22A23 PPIF HTRA2 KCNJ10 DLGAP3
